Paper: PMC6636314
Gene lists read by software from the paper's tables and supplementary files (Rummagene). Names were converted to human gene symbols, whatever the organism studied; row order is not kept.

Column: ccide-11-181.nxml--Gene
Caption: Primers were obtained in lyophilized form (**Table 1**)  Sense and anti-sense primers for real-time RT-PCRALPDSPPRUNX2OSXOCNBSPTNF-αIL-lαIL-1βIL-6GAPDH
Genes (6): DSPP, BGLAP, IL6, IBSP, GAPDH, RUNX2
